Paper: PMC9910702
Gene lists read by software from the paper's tables and supplementary files (Rummagene). Names were converted to human gene symbols, whatever the organism studied; row order is not kept.

Column: pone.0280944.s001.docx-0-Cytokine
Caption: The densitometry data of cytokine expression levels.(DOCX)  Click here for additional data file
Genes (10): CXCL1, CXCL12, IL10, IL18, IL1B, IL2, IL4, IL6, MIF, SERPINE1
